Paper: PMC13747696
Gene lists read by software from the paper's tables and supplementary files (Rummagene). Names were converted to human gene symbols, whatever the organism studied; row order is not kept.

Column: APA-115-2671-s001.docx-3-
Genes (14): PSMD1 RPS13 RPS15 RPS16 RPS17 RPS18 RPS19 RPS20 RPS21 RPS23 RPS24 RPS25 RPS26 RPS5
